Paper: PMC11876530 (part 2 of 2)
Gene lists read by software from the paper's tables and supplementary files (Rummagene). Names were converted to human gene symbols, whatever the organism studied; row order is not kept.

Column: 3214633.f4.pdf-66-TOR1A
Genes (44): FUBP3 BRD3 NUP214 ZMYND11 RPL7A MAN1B1 TAF3 BRD3OS CEL NELFB TSC1 CAMSAP1 SEC61A2 TTF1 PPP1R26 WDR5 NPDC1 EHMT1 ATP5F1C DHTKD1 PRRC2B RALGDS PROSER2 COL5A1 IDI1 ABL1 UPF2 SLC2A6 USP6NL CLIC3 NACC2 NDOR1 UAP1L1 SETX RAPGEF1 ARRDC1 SNAPC4 MED22 PHPT1 NCS1 ASS1 SEC16A EXOSC2 TASOR2

Column: 3214633.f4.pdf-67-OPTN
Genes (44): WASHC2C DNAJC1 ANXA8L1 JCAD KIAA1217 BMI1 MAP3K8 SVIL VIM ZNF37A MLLT10 WAC ZNF33A RAB18 NMT2 HACD1 ITGB1 APBB1IP FAM107B FRMD4A ZNF248 ANXA8 YME1L1 MPP7 HNRNPF SUV39H2 ARHGAP21 BMS1 DRGX ZNF22 ZNF25 PIP4K2A BEND7 BAMBI RSU1 CSGALNACT2 NCOA4 SEPHS1 MARCHF8 FAM171A1 MCM10 CUL2 PARD3 FZD8

Column: 3214633.f4.pdf-68-TIMM23B
Genes (46): USP54 HERC4 CCDC6 JMJD1C CSTF2T MRPS16 NRBF2 DDIT4 EIF4EBP2 MACROH2A2 SAR1A PSAP ARID5B DKK1 SIRT1 REEP3 TSPAN15 ZNF365 SYNPO2L COL13A1 BICC1 PBLD VSIR MICU1 ZWINT PPA1 SGMS1 RUFY2 ANK3 SPOCK2 AIFM2 DNA2 PPP3CB VPS26A DDX50 CHST3 FAM13C CCAR1 SRGN MYOZ1 LRRC20 TET1 TFAM HKDC1 ADAMTS14 HNRNPH3

Column: 3214633.f4.pdf-69-FUT11
Genes (41): KCNMA1 ATAD1 NOC3L FAS IFIT1 PLAU ZSWIM8 PLCE1 BTAF1 PDLIM1 HECTD2 VCL ANKRD1 EXOC6 CDHR1 AP3M1 KLLN TBC1D12 ZMIZ1 HHEX IFIT5 WAPL PRXL2A PPIF GLUD1 RPS24 PPP1R3C KIF11 KIF20B TSPAN14 ZNF503 IFIT3 RBP4 ACTA2 KAT6B IFIT2 LDB3 ADK GHITM PCGF5 PAPSS2

Column: 3214633.f4.pdf-70-SORBS1
Genes (46): TWNK SLF2 HIF1AN PI4K2A MXI1 ITPRIP ADD3 BLOC1S2 CWF19L1 MRPL43 COL17A1 NT5C2 MARVELD1 OGA ERLIN1 ZFYVE27 PIK3AP1 TAF5 DUSP5 ENTPD7 ARL3 WBP1L SLK AVPI1 INA TM9SF3 BTRC NPM3 CNNM2 GOT1 ACTR1A COX15 ELOVL3 MMS19 TLL2 ALDH18A1 LCOR NFKB2 TRIM8 ARHGAP19 DPCD SLC25A28 BORCS7 PGAM1 SCD RRP12

Column: 3214633.f4.pdf-71-SMC3
Genes (46): IFITM1 CACUL1 TALDO1 PLEKHA1 CASP7 BBIP1 BNIP3 ACADSB INPP5F BAG3 PRDX3 FHIP2A MKI67 CTBP2 EPS8L2 ATE1 DOCK1 EIF3A IRF7 HSPA12A WDR11 INSYN2A HTRA1 ZDHHC6 ABLIM1 NHLRC2 BCCIP UROS PHRF1 FAM204A PDCD4 GFRA1 OAT MCMBP DCLRE1A TUBGCP2 DPYSL4 ADRA2A SFXN4 IFITM3 ACSL5 GRK5 MGMT VTI1A TCF7L2 TACC2

Column: 3214633.f4.pdf-72-PIDD1
Genes (44): ADM SLC67A1 SMPD1 NLRP10 CARS1 RRM1 DCHS1 MICAL2 TRIM5 SBF2 ZNF143 WEE1 IPO7 NUP98 C11orf58 CD81 CD151 TRIM21 STK33 PPFIBP2 NRIP3 CAVIN3 STIM1 TRIM22 PHLDA2 RRAS2 EIF3F IRAG1 ZNF214 TOLLIP RPL27A IGF2 ZNF195 TUB RPLP2 RNF141 CTSD TRIM3 POLR2L ARFIP2 DKK3 PNPLA2 CYP2R1 TEAD1

Column: 3214633.f4.pdf-73-PLEKHA7
Genes (40): LGR4 HPS5 ABTB2 SAAL1 APIP DEPDC7 DNAJC24 CD59 ACCS PIK3C2A ELP4 PRR5L E2F8 PRMT3 CD82 IFTAP METTL15 RCN1 FBXO3 ZDHHC13 CAPRIN1 API5 CCDC34 NAV2 RPS13 LDHA NAT10 TCP11L1 EIF3M NUCB2 QSER1 FJX1 HSD17B12 CD44 SLC35C1 TTC17 C11orf96 TRIM44 TP53I11 KIF18A

Column: 3214633.f4.pdf-74-MAPK8IP1
Genes (46): TMEM138 ASRGL1 INCENP UBE2L6 ZFP91 CELF1 ACP2 EML3 FADS1 NUP160 STX3 DDB2 UBXN1 MRPL16 MDK FAM111B PATL1 MADD FADS2 FADS3 CSTPP1 AHNAK GANAB SERPING1 DDB1 PSMC3 SSRP1 TMEM216 LRP4 TMEM223 CREB3L1 TMEM132A LBHD1 FAM111A RTN4RL2 ARFGAP2 DGKZ PHF21A MYRF FTH1 B3GAT3 PRPF19 SLC15A3 CKAP5 ZNF408 CLP1

Column: 3214633.f4.pdf-75-NXF1
Genes (44): CFL1 C11orf24 PLAAT4 DPP3 PC EHD1 EHBP1L1 CCND1 TCIRG1 KAT5 MARK2 EFEMP2 GRK2 SLC3A2 MEN1 PLCB3 BATF2 FERMT3 TRMT112 SF3B2 SART1 SLC25A45 CDC42BPG FRMD8 MAP3K11 CARNS1 GSTP1 BANF1 SYVN1 BRMS1 KDM2A ATG2A PLAAT3 CCS STIP1 PPP1CA CDK2AP2 PPP6R3 CPT1A LTO1 LTBP3 VEGFB B4GAT1 CTSF

Column: 3214633.f4.pdf-76-PPFIA1
Genes (44): CAPN5 THAP12 NARS2 NEU3 UCP2 INTS4 POLD3 GDPD5 RELT NUMA1 ARRB1 EMSY CLNS1A INPPL1 FAM168A PPME1 DDIAS AAMDC MRPL48 TMEM126B RAB30 SERPINH1 WNT11 RSF1 FOLR3 RPS3 TMEM126A SHANK2 PAAF1 DHCR7 TSKU LRRC32 FCHSD2 PGM2L1 MAP6 CLPB RNF169 CTTN UVRAG NDUFC2 PAK1 PLEKHB1 RNF121 NADSYN1

Column: 3214633.f4.pdf-77-SYTL2
Genes (47): MAML2 NAALAD2 CEP57 SESN3 RBM7 CTSC MRE11 HEPHL1 PPP2R1B PDGFD CCDC81 PTS MMP1 BIRC3 CCDC82 ENDOD1 LAYN TMEM135 IL18 CUL5 MMP3 CRYAB YAP1 DIXDC1 ARHGAP42 SDHD ATM BIRC2 PRSS23 MMP13 MTMR2 CASP1 NPAT CEP126 ZW10 RDX PICALM ACAT1 DYNC2H1 TIMM8B CASP4 FAT3 NKAPD1 FDXACB1 CWF19L2 USP28 POGLUT3

Column: 3214633.f4.pdf-78-CADM1
Genes (46): KIRREL3 ETS1 CCDC15 RNF214 KMT2A TRIM29 RNF26 PCSK7 FYRD1 HYLS1 SPA17 FLI1 CENATAC APLP2 DDX6 IFT46 CEP164 THY1 ARHGAP32 ARHGEF12 UBASH3B HYOU1 RPUSD4 CBL C2CD2L SIAE NLRX1 TAGLN FEZ1 ATP5MG PRDM10 ZBTB44 SIRAL1 ABCG4 HSPA8 SCN4B MCAM SLC37A2 RPS25 NECTIN1 BUD13 STT3A BACE1 BCL9L TMEM218 SLC37A4

Column: 3214633.f4.pdf-79-ADAMTS15
Genes (46): MFAP5 ATN1 WNK1 C1S ERC1 GPRC5A OPCML FAM234B NCAPD2 RAD51AP1 PARP11 TULP3 IFFO1 ACAD8 HEBP1 SLC2A3 FKBP4 VAMP1 TSPAN9 RHNO1 MAGOHB LAG3 BORCS5 CREBL2 CD4 PTPN6 CD9 TNFRSF1A KDM5A CDKN1B TPI1 GAPDH ETV6 THYN1 VWF WNT5B TIGAR GABARAPL1 FOXJ2 NCAPD3 C12orf57 USP5 MRPL51 M6PR OLR1 PHB2

Column: 3214633.f4.pdf-80-ATF7IP
Genes (42): BHLHE41 TSPAN11 IPO8 RECQL BMAL2 TWF1 BCAT1 INTS13 STK38L MED21 ETNK1 ALG10B SPX AEBP2 RESF1 EPS8 PTPRO DERA CCDC91 PDE3A BICD1 MGST1 ARHGDIB C2CD5 ALG10 CAPRIN2 ANO6 STRAP KIF21A FGD4 WBP11 PUS7L AMN1 ERGIC2 KCNJ8 ITPR2 DENND5B PLEKHA5 ZCRB1 FGFR1OP2 SSPN H2AJ

Column: 3214633.f4.pdf-81-ARID2
Genes (44): CCNT1 SLC38A2 SENP1 CSRNP2 SCAF11 TUBA1C RACGAP1 SCN8A KRT7 KMT2D KANSL2 BCDIN3D SLC38A4 RND1 EIF4B COL2A1 TUBA1A DIP2B LIMA1 TMEM106C DNAJC22 KRT80 RHEBL1 ADCY6 ATF1 KRT81 KRT86 SLC11A2 MCRS1 ASB8 TUBA1B SMARCD1 KRT83 PFKM SPATS2 KRT8 SLC48A1 VDR AMIGO2 DDX23 ACVR1B C1QL4 SLC4A8 RAPGEF3

Column: 3214633.f4.pdf-82-TNS2
Genes (47): DCTN2 ATF7 PA2G4 STAT2 BAZ2A SHMT2 MMP19 IKZF4 GDF11 STAT6 ZNF740 R3HDM2 ZNF385A GLS2 TAC3 CS MYL6 ITGA5 COPZ1 PRR13 NACA RPL41 MARS1 PCBP2 AAAS PTGES3 NAB2 PYM1 SMARCC2 PFDN5 GLI1 IGFBP6 DGKA SP1 PRIM1 COQ10A ZC3H10 ESYT1 TIMELESS ATP5MC2 ORMDL2 HNRNPA1 RARG ERBB3 PMEL ESPL1 MBD6

Column: 3214633.f4.pdf-83-PIP4K2C
Genes (43): ARHGEF25 KRR1 OSBPL8 HMGA2 CAND1 ZFC3H1 SAXO6 CPSF6 CNOT2 LEMD3 PPM1H EEF1AKMT3 SLC35E3 DTX3 PPP1R12A TBC1D15 CEP290 TBK1 MARCHF9 ATXN7L3B RASSF3 NAV3 NUP107 BBS10 GLIPR1 PTPRQ OS9 CDK4 RAB3IP HELB MDM2 AVIL ATP23 PAWR CTDSP2 CCT2 PTPRB XPOT FAABTP DYRK2 NAP1L1 MON2 ZDHHC17

Column: 3214633.f4.pdf-84-TMTC3
Genes (46): CEP83 MRPL42 C12orf75 BTG1 PLEKHG7 PARPBP ACTR6 APPL2 UTP20 EEA1 NEDD1 HSP90B1 POC1B PLXNC1 NUP37 ELK3 GNPTAB HCFC2 NTN4 CHST11 TDG CKAP4 LTA4H GLT8D2 BLTP3B AMDHD1 DCN APAF1 SNRPF TMPO GAS2L3 NUAK1 FGD6 SLC41A2 POLR3B WASHC3 NUDT4 CRADD KITLG DRAM1 METAP2 NDUFA12 SLC25A3 ATP2B1 TXNRD1 ARL1

Column: 3214633.f4.pdf-85-TMEM263
Genes (45): DDX54 TCTN1 RNFT2 USP30 FAM216A TPCN1 FBXO21 UNG GPN3 PWP1 MED13L MVK NAA25 SUDS3 ATXN2 HECTD4 GLTP ALDH2 SLC8B1 RPL6 FAM222A CRY1 TRAFD1 CORO1C PTPN11 HRK RAD9B TAOK3 IFT81 SART3 PHETA1 PPP1CC ANKRD13A FICD ARPC3 OAS2 HSPB8 OAS3 SDSL MMAB ERP29 RFC5 SELPLG TBX3 OAS1

Column: 3214633.f4.pdf-86-PRKAB1
Genes (46): CAMKK2 ZNF664 RNF10 KNTC1 ZNF891 TCTN2 CHFR CFAP251 STX2 DHX37 P2RX4 OASL TMEM120B MPHOSPH9 MTRFR ZNF10 UNC119B PSPC1 ULK1 ATP6V0A2 TRIAP1 RNF34 HIP1R AACS RAB35 SCARB1 RAN EP400 RPLP0 MSI1 SBNO1 DDX51 SRSF9 CCDC92 CLIP1 IFT88 SPPL3 MMP17 GCN1 CIT GTF2H3 ZMYM2 DENR GATC VPS37B KDM2B

Column: 3214633.f4.pdf-87-XPO4
Genes (43): FOXO1 MRPS31 FGF9 MIPEP SPART LCP1 LACC1 EPSTI1 FLT1 CCNA1 SUCLA2 TPT1 MAB21L1 AKAP11 COG6 N4BP2L2 PROSER1 ESD SAP18 SLC25A30 TNFRSF19 RASL11A SHISA2 NUP58 EXOSC8 BRCA2 NBEA SLC7A1 MTIF3 ZC3H13 VWA8 SACS ITM2B TSC22D1 PAN3 POLR1D CCDC122 HMGB1 PDS5B RB1 PARP4 CPAP ZDHHC20

Column: 3214633.f4.pdf-88-RCBTB2
Genes (44): CLN5 KCTD12 DIAPH3 MZT1 RCBTB1 NDFIP2 KPNA3 EFNB2 ANKRD10 PCCA ABCC4 TPP2 SLC9D1 LAMP1 ATP11A COL4A2 MYCBP2 TUBGCP3 PCID2 CAB39L GPC5 KLF5 PIBF1 ADPRHL1 COL4A1 THSD1 CKAP2 KLF12 IPO5 BORA CUL4A RBM26 PHF11 TMTC4 VPS36 ZIC2 NALCN TMEM255B DNAJC3 TDRD3 SLITRK5 IRS2 POU4F1 PCDH9

Column: 3214633.f4.pdf-89-GAS6-AS1
Genes (42): NOP9 PRKD1 AP1G2 PNP PSME2 MMP14 ZFHX2 PARP2 IRF9 LTB4R2 GMPR2 CDH24 TTC5 CHD8 PRMT5 DCAF11 DHRS1 NYNRIN SDR39U1 SCFD1 DHRS2 TGM1 ANG PSMB5 RNASE7 COCH ARHGEF40 LRP10 OXA1L SUPT16H G2E3 TOX4 APEX1 LTB4R NOVA1 SLC22A17 SALL2 HNRNPC REC8 NDRG2 GAS6 AJUBA

Column: 3214633.f4.pdf-90-AP4S1
Genes (44): CFL2 POLE2 MIPOL1 GNG2 GPR137C TRAPPC6B FANCM HECTD1 RALGAPA1 BMP4 NIN FERMT2 RTRAF NID2 ATL1 SRP54 SNX6 NUBPL FKBP3 ARHGAP5 SPTSSA EAPP MAP4K5 MBIP SSTR1 FRMD6 NFKBIA CDKN3 MIS18BP1 MDGA2 HEATR5A EGLN3 FAM177A1 PSMC6 NKX2-1 BAZ1A RPS29 PTGER2 SEC23A TRIM9 ERO1A KLHDC2 ARF6 FOXA1

Column: 3214633.f4.pdf-91-GMFB
Genes (45): SNAPC1 L3HYPDH SPTB PPM1A HSPA2 ATP6V1D PALS1 GPHN DAAM1 PPP2R5E ERH SYNE2 PLEK2 SIX1 AP5M1 HIF1A PRKCH MAPK1IP1L SYNJ2BP PCNX4 DACT1 PELI2 LGALS3 EXD2 RAD51B MTHFD1 SMOC1 SUSD6 KIAA0586 SAMD4A DHRS7 EXOC5 WDHD1 ARG2 PLEKHG3 VTI1B PIGH ZBTB1 ACTN1 KTN1 SGPP1 GCH1 TRMT5 DLGAP5 PSMA3

Column: 3214633.f4.pdf-92-TTC9
Genes (46): SNW1 STON2 LGMN MOAP1 ABCD4 NRDE2 PGF SIPA1L1 TTC7B NEK9 FBLN5 IFI27L1 IFI27 ZFYVE1 NRXN3 SPTLC2 FCF1 LIN52 MLH3 DDX24 CALM1 CPSF2 TRIP11 ATXN3 LTBP2 TDP1 RPS6KA5 NPC2 BTBD7 GTF2A1 ISCA2 GPATCH2L NDUFB1 PTPN21 FOS UBR7 YLPM1 RPS6KL1 CIPC ZC3H14 ALDH6A1 GSTZ1 TMED8 TTLL5 RIOX1 SEL1L

Column: 3214633.f4.pdf-93-IFI27L2
Genes (38): AHNAK2 TRMT61A JAG2 MTA1 EVL HSP90AA1 TJP1 C14orf132 ADSS1 PAPOLA TRAF3 CEP170B KLC1 EIF5 SYNE3 UBE3A CLMN DICER1 TNFAIP2 ATG2B CDC42BPB SIVA1 HERC2 PPP4R4 TECPR2 PPP2R5C YY1 AKT1 GSKIP CYFIP1 CRIP2 CKB SLC25A29 PPP1R13B WARS1 SERPINA1 DYNC1H1 BRF1

Column: 3214633.f4.pdf-94-HMGN2P5
Genes (42): DISP2 GREM1 ACTC1 THBS1 TSLIG3B VPS39 MEIS2 DPH6 RPAP1 OIP5 EHD4 CHP1 KNL1 SPRED1 PAK6 INAFM2 INO80 VPS18 TYRO3 MTMR10 GPR176 SLC12A6 TMEM87A CCDC9B FAN1 MGA RASGRP1 GCHFR BMF ZNF770 KNSTRN DLL4 BUB1B EMC7 CCDC32 ARHGAP11A MAPKBP1 GOLGA8B BAHD1 AQR SPINT1 RHOV

Column: 3214633.f4.pdf-95-GANC
Genes (43): RAB27A TIPE3 USP8 MNS1 PYGO1 GOLM2 ATOSA SPG11 WDR76 MAP1A TCF12 SORD STARD9 SHC4 SQOR SEMA6D NEDD4 DUT PIGB TMOD2 TEX9 MAPK6 TMEM62 RSL24D1 TUBGCP4 GALK2 B2M COXFA4L3 TTBK2 PDIA3 HAUS2 DTWD1 CTDSPL2 TGM5 SCG3 CEP152 MYO5A BLOC1S6 CCPG1 FBN1 TP53BP1 COPS2 ZNF106

Column: 3214633.f4.pdf-96-CGNL1
Genes (44): PLEKHO2 GTF2A2 PIAS1 IGDCC4 CA12 TIPIN DIS3L RPL4 MAP2K5 INTS14 ITGA11 PPIB DPP8 PKM PCLAF SPG21 PAQR5 SNX1 MINDY2 RPS27L CCNB2 PDCD7 ANP32A CLPX ZNF609 DENND4A HEXA BNIP2 GRAMD2A UACA RAB8B SMAD3 HERC1 USP3 ICE2 POLR2M MAP2K1 SMAD6 THSD4 LRRC49 MYO9A OAZ2 TPM1 TLN2

Column: 3214633.f4.pdf-97-HEXA-AS1
Genes (41): CHRNA5 TBC1D2B ULK3 STRA6 SCAPER CD276 SNX33 PRMT2IP SCAMP5 SNUPN SIN3A ADAMTSL3 CEMIP MPI FAH MEX3B CSPG4 STOML1 BNC1 SCAMP2 LOXL1 TSPAN3 HDGFL3 SEMA7A PML EFL1 AEN IREB2 RCN2 RPS17 CYP1A1 CSK ACSBG1 MORF4L1 KLHL25 PSMA4 IDH3A ADAMTS7 AP3B2 WDR73 PTPN9

Column: 3214633.f4.pdf-98-ISG20
Genes (45): CLCN7 ABHD2 BAIAP3 RPUSD1 ASB7 RAB40C CHD2 LUC7L FAM234A FES BLM CACNA1H IGF1R IFT140 FAM174B IQGAP1 TTC23 STUB1 SYNM TELO2 DECR2 MSLN FURIN FANCI GNPTG MPG RHBDL1 RAB11FIP3 MAPK8IP3 SELENOS SLCO3A1 ALDH1A3 ARRDC4 RHOT2 NR2F2 ACAN PGAP6 SNRNP25 UNC45A LRRK1 MFGE8 HAPLN3 PEX11A TARS3 NME3

Column: 3214633.f4.pdf-99-EME2
Genes (43): NOMO1 METTL22 CPPED1 PAQR4 ZNF598 CREBBP NUDT16L1 E4F1 TNFRSF12A PMM2 ADCY9 TIGD7 ATF7IP2 ZNF500 TFAP4 CDIP1 PDPK1 GSPT1 KCTD5 USP7 TRAF7 SPSB3 NDE1 UBALD1 CEP20 NHERF2 SNN PKD1 ABCA3 RRN3 RMI2 RPS2 BMERB1 MARF1 MRTFB TRAP1 VASN AMDHD2 IL32 ALG1 NAA60 PGP HMOX2

Column: 3214633.f4.pdf-100-NOMO3
Genes (44): EARS2 QPRT NSMCE1 DCUN1D3 ARHGAP17 ARL6IP1 TNRC6A SEZ6L2 ALDOA KATNIP PRRT2 ZKSCAN2 USP31 EEF2K SGF29 HIRIP3 BCKDK ATXN2L ATP2A1 VPS35L PHKG2 IL4R GDPD3 DNAH3 ITPRIPL2 CCP110 COG7 TUFM UBFD1 MAPK3 KIF22 MVP SEPHS2 SMG1 CD2BP2 CDR2 METTL9 COQ7 TAOK2 IQCK MAZ LCMT1 BCL7C RNF40

Column: 3214633.f4.pdf-101-TGFB1I1
Genes (45): AKTIP TENT4B RBL2 PSME3IP1 CYLD HNRNPA1L3 LONP2 RPGRIP1L NAE1 BRD7 RSPRY1 ORC6 CHD9 CMTM4 HDIP1 DYNC1LI2 CNGB1 MT1E CIAPIN1 NUDT21 NLRC5 PHKB KIFC3 MMP15 VPS35 FHOD1 NUP93 FTO USB1 MMP2 CDH8 CNOT1 CES2 COQ9 GPT2 ADGRG1 PDP2 MT2A ITFG1 HERPUD1 CMTM3 CSNK2A2 GOT2 DOK4 NETO2

Column: 3214633.f4.pdf-102-ATP6V0D1
Genes (45): KARS1 ZFP1 OSGIN1 HSDL1 CENPT BCAR1 MON1B AARS1 TERF2IP MBTPS1 VAC14 NFAT5 SLC12A4 TMEM170A KIAA0513 FOXC2 WWP2 AP1G1 SMPD3 HSBP1 CDYL2 SF3B3 RFWD3 COG4 CDH13 PLCG2 CMIP KLHL36 GINS2 CTCF COTL1 CIBAR2 CYB5B HAS3 NQO1 USP10 FOXL1 MLKL TANGO6 CRISPLD2 CFDP1 ATXN1L PSMB10 LCAT WDR59

Column: 3214633.f4.pdf-103-MAP1LC3B
Genes (44): ABR CAMKK1 PAFAH1B1 CYBA PSMB6 SPATA33 MINK1 NCBP3 HIC1 SLC43A2 SCARF1 TRPV1 ANKRD11 ASPA TLCD3A MNT CYB5D2 SLC7A5 CLUH NXN MYBBP1A ZCCHC14 SRR SPIRE2 FANCA RPL13 ATP2A3 GALNS RFLNB RAP1GAP2 CXCL16 TSR1 YWHAE MYO1C PITPNA TUBB3 GEMIN4 ALOX15 ZZEF1 ZNF469 SPG7 PRPF8 METTL16 RPA1

Column: 3214633.f4.pdf-104-ENO3
Genes (45): LOC728392 ACADVL MYH2 CNTROB EFNB3 TNK1 NUP88 CHD3 NTN1 KCTD11 HS3ST3A1 USP43 KIAA0753 KDM6B NDEL1 RABEP1 ATP1B2 XAF1 KCNAB3 PFAS MYOCD ZNF624 NCOR1 CTDNEP1 PIMREG MYH10 PMP22 STX8 NEURL4 NLGN2 C1QBP PLD6 VAMP2 MAP2K4 COX10 PIGL DVL2 RPAIN LOC122526780 NLRP1 FLCN EIF5A TTC19 COPS3 CTC1

Column: 3214633.f4.pdf-105-RASD1
Genes (44): GID4 TAOK1 SREBF1 EFCAB5 RPL23A MAP2K3 NF1 TOM1L2 CORO6 MYO18A SHMT1 SPAG5 BLTP2 DHRS13 PEMT FLOT2 USP22 UNC119 LGALS9 TRAF4 DHRS7B RAB34 ABHD15 SPECC1 ATAD5 EPN2 VTN SLC46A1 RAI1 TNFAIP1 GIT1 CRLF3 NLK NATD1 ALKBH5 TMEM97 SARM1 RNF112 LGALS9C WSB1 B9D1 KSR1 SDF2 LLGL1

Column: 3214633.f4.pdf-106-RAB11FIP4
Genes (44): CNP PCGF2 C17orf75 STARD3 WIPF2 RPL19 CDK12 LASP1NB MYO1D RFFL PSMD11 KRTAP1-5 KRT17 HAP1 MSL1 NKIRAS2 DUSP14 AATF MED1 CASC3 CCL5 AP2B1 MRPL45 SUZ12 MLLT6 FBXL20 KRTAP2-3 SYNRG PIGW IGFBP4 SOCS7 STAC2 EIF1 JUP TOP2A LIG3 DNAJC7 RHOT1 ACACA SLFN5 RPL23 CCL11 THRA ORMDL3

Column: 3214633.f4.pdf-107-DHX58
Genes (42): EZH1 STAT3 TMEM106A ATP6V0A1 CNTNAP1 VAT1 IFI35 NAGLU G6PC3 TMEM101 COASY AOC3 EFTUD2 PLCD3 RPL27 ITGB3 AOC2 WNT9B ETV4 ARL4D KAT2A GOSR2 GPATCH8 BECN1 HEXIM1 GJC1 RAB5C NMT1 CDC27 COA3 BRCA1 TUBG2 GRN C1QL1 NBR1 ACBD4 DUSP3 NPEPPS ARHGAP27 FZD2 MAP3K14 PLEKHM1

Column: 3214633.f4.pdf-108-KPNB1
Genes (42): TOB1 CBX1 DLX3 HOXB9 TOM1L1 SPAG9 CUEDC1 MSI2 ACSF2 TMEM92 SNX11 KAT7 SKA2 PRR11 ITGA3 MTMR4 CALCOCO2 VEZF1 HLF RSAD1 NGFR IGF2BP1 NOG B4GALNT2 SPATA20 MBTD1 LUC7L3 UTP18 TRIM25 NXPH3 HOXB2 PHOSPHO1 COIL ABCC3 GNGT2 SP2 OSBPL7 HOXB3 COL1A1 STXBP4 COPZ2 NFE2L1

Column: 3214633.f4.pdf-109-GDPD1
Genes (41): ABCA5 DCAF7 NHERF1 GPRC5C SMURF2 KCNJ2 BCAS3 BPTF HELZ DDX5 APPBP2 SSTR2 SLC39A11 MED13 HEATR6 MAP2K6 INTS2 PRKAR1A C17orf58 PTRH2 SLC16A6 USP32 TANC2 GNA13 VMP1 NOL11 PRKCA RPL38 ABCA10 DHX40 RPS6KB1 PSMC5 CEP112 CLTC TBX2 SOX9 KPNA2 ERN1 TEX2 PPM1D DDX42

Column: 3214633.f4.pdf-110-NAT9
Genes (43): MXRA7 GAA QRICH2 SEPTIN9 TIMP2 USP36 TEPSIN BAIAP2 CEP295NL TRIM47 MIF4GD AFMID ARMC7 BIRC5 ENDOV SGSH GRIN2C FDXR H3-3B SOCS3 TBC1D16 RHBDF2 UNC13D TMEM94 SEC14L1 SLC26A11 CYTH1 JPT1 NPTX1 UNK CASKIN2 CDR2L CBX4 LGALS3BP C1QTNF1 NUP85 SUMO2 DNAH17 SRP68 SPHK1 NT5C MFSD11 SLC38A12

Column: 3214633.f4.pdf-111-SLC38A10
Genes (41): TGIF1 MTCL1 ABHD3 SMCHD1 SECTM1 MIB1 SNRPD1 WDR45B SPIRE1 METRNL ANKRD12 FASN TUBB6 THOC1 ZBTB14 MYL12A RAC3 GATA6 RAB31 RNMT ACTG1 MAFG DUS1L PPP4R1 CCDC137 MYL12B ARHGDIA CCDC57 SIRT7 VAPA CEP192 ALYREF PYCR1 FSCN2 PCYT2 CABLES1 PSMG2 SEH1L METTL4 MIMS1 EMILIN2

Column: 3214633.f4.pdf-112-RIOK3
Genes (47): C18orf54 PIGN CCBE1 EPG5 PSTPIP2 PIK3C3 KATNAL2 MBD2 RAB27B NPC1 SMAD2 ALPK2 SMAD7 RNF138 NEDD4L WDR7 MAPRE2 ZNF532 ATP8B1 LMAN1 SMAD4 KIAA1328 ATP5F1A ZNF24 FHOD3 CTIF GALNT1 DSC3 TXNL1 RELCH SEC11C ANKRD29 MEX3C MOCOS ELP2 PMAIP1 RMC1 B4GALT6 RNF152 LAMA3 GAREM1 DYM ACAA2 TRAPPC8 DSG2 CDH2 LIPG

Column: 3214633.f4.pdf-113-KDSR
Genes (46): CNN2 ZNF236 SERPINB2 SGTA TLE2 REEP6 MEX3D ABCA7 TIMM21 HMG20B HCN2 NCLN DOT1L ZNF555 GPX4 MISP MED16 SCAMP4 ARHGAP45 RPS15 TSHZ1 CIRBP PTBP1 IZUMO4 LMNB2 BSG RNF126 FSTL3 ZNF516 GADD45B TLE6 DAZAP1 ABHD17A ATP8B3 SERPINB8 PWWP3A MIER2 CDC34 GNA11 MFSD12 TCF3 SPPL2B TMEM259 RTTN NFIC GAMT

Column: 3214633.f4.pdf-114-PIP5K1C
Genes (46): LONP1 EEF2 CD70 KHSRP ANGPTL4 MAP2K7 UHRF1 TICAM1 COL5A3 XAB2 ADAMTS10 MCOLN1 KDM4B INSR RAVER1 TIPE1 SAFB ZNF558 RPL36 CHAF1A PLIN3 EBI3 SLC25A23 PRR36 C3 ATCAY ZNF559 RANBP3 HNRNPM CDC37 PLIN4 KRI1 MARCHF2 HDGFL2 TRIP10 ZNF699 PDE4A UBXN6 RAB11B MLLT1 SHFL ELAVL1 DNMT1 DAPK3 TUBB4A SEMA6B

Column: 3214633.f4.pdf-115-ILF3
Genes (45): UNC13A IQCN MPV17L2 KANK2 CNN1 MAN2B1 GDF15 EPS15L1 QTRT1 DDA1 MED26 NFIX TMEM38A RAB8A CALR SAMD1 RPL18A ADGRL1 C19orf38 TPM4 SMARCA4 AKAP8L IER2 SSBP4 COMP LDLR ISYNA1 ZNF442 IL27RA RAD23A COLGALT1 RNASEH2A CARM1 RAB3D ZNF791 NACC1 PLPPR2 CC2D1A SPC24 ZNF69 ARRDC2 ECSIT CHERP RFX1 BST2

Column: 3214633.f4.pdf-116-UPF1
Genes (40): ZNF431 SUGP1 CEBPG ATP13A1 ZNF429 USF2 ANKRD27 UBA2 CEP89 DMKN YJEFN3 ZFP82 ZNF100 APLP1 ZNF382 LSM14A KCTD15 ZNF507 URI1 ZNF566 CCNE1 TSHZ3 ZNF30 ZNF254 DPY19L3 GPI ZNF430 ZNF43 BORCS8 ZNF85 ZNF708 ZFP14 ZNF714 ZNF146 ZNF829 RFXANK ZNF730 KMT2B RHPN2 ZNF260

Column: 3214633.f4.pdf-117-ZNF568
Genes (45): RPS16 ZNF383 ZNF569 TIMM50 PAF1 YIF1B MED29 CNFN MEGF8 CEACAM1 TSLIG3C SIRT2 ETHE1 SUPT5H PSG1 ECH1 SERTAD1 PLD3 PAK4 RPS19 PSG5 KCNK6 PRX LTBP4 PSG2 HNRNPL SAMD4B FBL SNRPA PSMC4 ZNF428 HNRNPUL1 AXL XRCC1 POU2F2 AKT2 IRGQ ACTN4 CIC ZNF573 CATSPERG ZNF420 PSG3 ZNF607 RINL

Column: 3214633.f4.pdf-118-ZNF404
Genes (45): PPP1R15A DMPK CARD8 AP2S1 RUVBL2 PPM1N CEACAM19 TRPM4 FKRP POLR1G PVR RELB NAPA RPL18 KDELR1 CALM3 ARHGAP35 DACT3 SELENOW APOE PLA2G4C PNKP SNRPD2 BBC3 OPA3 FOSB PPP1R13L DBP ZNF229 EML2 SLC17A7 SAE1 NOP53 RPL13A TRAPPC6A NPAS1 ZNF296 RPS11 PRMT1 CPT1C ZNF227 NUCB1 ZNF221 CLPTM1 MEIS3

Column: 3214633.f4.pdf-119-TBC1D17
Genes (43): CNOT3 TNNT1 ZNF160 FPR1 ZNF432 ZNF772 ZNF813 PPP1R12C LENG8 ZNF880 RPS9 ZNF615 ZNF528 ZNF845 ZNF766 ZNF175 RPS5 ZNF8 EMC10 ZNF600 ZNF329 ATF5 IL11 ZNF480 SOX12 CSNK2A1 ZNF471 ZNF613 FAM110A RPL28 ZFP28 FKBP1A ZNF586 TBC1D20 ZNF470 ZNF548 ZNF667 VRK3 ZNF347 TRIB3 ZNF83 ZNF331 ZNF616

Column: 3214633.f4.pdf-120-NSFL1C
Genes (45): XRN2 BTBD3 DSTN RALGAPA2 ID1 BFSP1 PRNP SPTLC3 SNX5 NAPB SMOX SIGLEC1 ABHD12 GPCPD1 CDS2 TPX2 KIZ MYLK2 BMP2 BCL2L1 DDRGK1 HM13 KIF16B PDRG1 PCED1A STK35 THBD JAG1 APMAP RRBP1 PYGB NOP56 GINS1 RIN2 NANP RASSF2 SNAP25 CST3 MAVS PANK2 CRNKL1 DTD1 PLCB4 SLC4A11 MCM8

Column: 3214633.f4.pdf-121-HCK
Genes (40): GSS CHMP4B MAFB AAR2 RPN2 TGM2 PLCG1 DSN1 VSTM2L TGIF2 MYL9 RALGAPB MAP1LC3A SAMHD1 NECAB3 MAPRE1 NFS1 ASXL1 DNMT3B TM9SF4 MMP24 PHF20 TP53INP2 RBM12 ZHX3 NOL4L SRC GGT7 RALY UQCC1 BLCAP ROMO1 EPB41L1 CEP250 MMP24OS EIF2S2 NCOA6 TOP1 NDRG3 KIF3B

Column: 3214633.f4.pdf-122-LPIN3
Genes (44): PABPC1L PARD6B SPATA25 SULF2 MYBL2 ZFP64 CHD6 TTPAL CTSA CD40 PLTP CSE1L SLC13A3 MIMS2 PREX1 CYP24A1 FITM2 SERINC3 ADNP KCNS1 PTGIS NEURL2 JPH2 SNX21 RNF114 ZNF217 NCOA3 ATP9A ZNFX1 NCOA5 SRSF6 RTF2 TP53RK SDC4 PEDS1 AURKA SNAI1 ARFGEF2 ZSWIM3 PIGT ZNF335 B4GALT5 BCAS4 PTPN1

Column: 3214633.f4.pdf-123-TFAP2C
Genes (42): ARFRP1 YTHDF1 VAPB NELFCD RBM38 NRIP1 OGFR SYCP2 ZBTB46 COL9A3 HSPA13 LAMA5 RPS21 LSM14B CDH4 PCMTD2 FNDC11 PRELID3B CTSZ ADAMTS1 PMEPA1 STMN3 MTG2 ATP5F1E ZNF512B RWDD2B TPD52L2 JAM2 APP GABPA CXADR USP25 MRPL39 TCEA2 LTN1 SS18L1 ARFGAP1 ADRM1 HELZ2 RAB22A TCFL5 ADAMTS5

Column: 3214633.f4.pdf-124-CCT8
Genes (44): KCNJ6 PRDM15 PKNOX1 CSTB MX2 DYRK1A CHAF1B CRYZL1 SIM2 BACE2 ADARB1 UBE2G2 C2CD2 SLC5A3 GART VPS26C DIP2A DOP1B ETS2 HLCS SON AGPAT3 MX1 ATP6V1E1 COL6A1 MIS18A TMEM50B PTTG1IP POFUT2 GET1 COL18A1 HMGN1 BRWD1 MAP3K7CL MORC3 PDXK COL6A2 LRRC3 TTC3 BACH1 ITSN1 IFNAR2 BID RCAN1

Column: 3214633.f4.pdf-125-USP18
Genes (43): TANGO2 SNAP29 SF3A1 ESS2 COMT BCR CDC45 AP1B1 TTC28 DGCR6L GAS2L1 SUSD2 RTL10 DUSP18 P2RX6 KREMEN1 SELENOM HPS4 TCN2 YDJC UFD1 SPECC1L DGCR2 SMARCB1 LIMK2 MORC2 MYO18B LIF NIPSNAP1 ARVCF SLC35E4 XBP1 PI4KA SCARF2 INPP5J CCDC117 NEFH SLC2A11 RNF215 OSBP2 CRKL SNRPD3 DGCR8

Column: 3214633.f4.pdf-126-PISD
Genes (44): TIMP3 HMGXB4 MRTFA PRR14L LGALS1 CSF2RB EIF3D PICK1 APOL2 XRCC6 H1-0 APOL3 MYH9 RAC2 FOXRED2 APOBEC3F TEF C1QTNF6 POLR3H NPTXR RPL3 IL2RB APOBEC3H JOSD1 HMOX1 APOL6 ADSL MICALL1 RASD2 TOM1 CDC42EP1 TOMM22 EIF3L YWHAH TNRC6B SNU13 SUN2 EP300 APOBEC3C MCM5 ATF4 TAB1 APOL1 TST

Column: 3214633.f4.pdf-127-MEI1
Genes (43): PRKX GYG2 TBL1X ANOS1 MAPK12 ARSD CRELD2 STS TMSB4X MAPK11 PIGA TTLL12 FBLN1 A4GALT SHANK3 HDAC10 ASB9 ARSA SREBF2 TUBGCP6 CA5B PIR RRP7A PPARA PANX2 CERK TCF20 PARVB ZBED4 TBC1D22A MAPK8IP2 CYB5R3 NUP50 SIRAL2 PRPS2 PACSIN2 LMF2 KIAA0930 MID1 TTLL1 GEMIN8 ARHGAP6 SEPTIN3

Column: 3214633.f4.pdf-128-CTPS2
Genes (44): RPGR RBM10 CDK16 ATP6AP2 SCML1 USP9X SRPX PRAF2 SYP KANTR RBM3 TSPYL2 ELK1 WDR45 MID1IP1 NUDT11 KCND1 DMD TMEM47 RPS6KA3 SAT1 PDK3 PHKA2 DDX3X EIF2S3 RP2 RBBP7 PRDX4 ACOT9 NHS SMS CNKSR2 BCOR MED14 KDM5C DYNLT3 POLA1 SUV39H1 GK ZNF41 GPKOW HDAC6 SH3KBP1 PDHA1

Column: 3214633.f4.pdf-129-IQSEC2
Genes (44): VCF2 ARMCX3 SLC16A2 RPS4X FGD1 APOOL DLG3 APEX2 PBDC1 EFNB1 NONO SMC1A MSN RTL5 TAF1 ABCB7 RLIM FOXO4 CENPI CHM DIAPH2 LAS1L ATP7A GLA ERCC6L HNRNPH2 ZMYM3 SYTL4 UBQLN2 HSD17B10 TAF9B IGBP1 BRWD3 SPIN3 PGK1 AR HUWE1 CHIC1 SPIN4 ATRX SRPX2 EDA2R MED12 PIN4

Column: 3214633.f4.pdf-130-ZMAT1
Genes (44): DCAF12L1 AMOT SLC25A5 FRMPD3 IL13RA1 PRPS1 MCTS1 WDR44 TCEAL2 PAK3 STAG2 MOSPD1 CUL4B ZCCHC12 NXT2 MORF4L2 RBM41 TENM1 UBE2A GPC4 NXF3 PABIR2 OCRL MORC4 ZDHHC9 ZBTB33 NDUFA1 GPRASP2 NKRF TCEAL5 BCORL1 PHF6 SEPTIN6 BEX1 CHRDL1 TSC22D3 TCEAL1 HPRT1 ACSL4 LAMP2 ATG4A PLS3 FAM199X NKAP

Column: 3214633.f4.pdf-131-RTL8C
Genes (45): SLC6A8 MT-CO3 ATP6AP1 HCFC1 PLXNB3 MTMR1 L1CAM DNASE1L1 MT-ND4L MT-ATP6 MT-CO1 BGN FAM50A VBP1 MT-ND2 MECP2 F8A1 RBMX MT-ND3 MT-ND4 ARHGEF6 MMGT1 SOX3 SSR4 GABRE RPL10 ZNF449 MT-ATP8 ATP11C BCAP31 MT-ND1 MT-ND5 PLXNA3 ZNF75D GAB3 FLNA HMGB3 FHL1 SLC10A3 DUSP9 GDI1 VMA21 ABCD1 UBL4A MT-CO2
